Source: Rummagene, which extracts columns of genes from supplementary tables. Genes are given as human symbols even where the study used another organism, and not in the table's order.

Genes (7): PHKA2, PMS2, PHKG2, HNF1A, G6PC1, MLH1, APC
Column: mmc1.pdf-6-G6PC1; mmc3.pdf-12-G6PC1

Paper: PMC11061330
